Paper: PMC13729531
Gene lists read by software from the paper's tables and supplementary files (Rummagene). Names were converted to human gene symbols, whatever the organism studied; row order is not kept.

Column: 12872_2026_6367_MOESM2_ESM.xlsx-Table_S6-Unnamed_1
Genes (529): CLEC5A, PKD1, PRG2, SLURP1, PGF, TCN2, CEACAM19, SPINK4, IGSF3, NRP1, LPA, CCL20, LTBP2, CCL16, CKB, SERPINA3, LIFR, PGLYRP1, VSIG4, LTBR, CDHR5, WNT9A, BCAN, TNFRSF10B, EFCAB14, ANXA10, NCR3LG1, PCOLCE, IL7R, RETN, MAMDC2, LRRN1, ANGPTL1, TNFRSF4, CD99, CGA, CALB2, CX3CL1, TNFRSF1B, LAG3, PLA2G15, GFRA1, LTBP3, ADAMTSL2, EPS8L2, PIGR, WFDC1, F7, LRG1, TNFSF13B, FOLR1, ZBTB17, CD4, CD160, THBS2, EFNA4, MZB1, MFAP4, GPR15LG, C7, TNFRSF9, DCN, APOA2, SPP1, C9, CXCL13, CGREF1, ROBO2, CD302, SLC39A14, LY96, FLT3, FAM20A, IL2RA, TNFSF13, LGALS3, IGFBP7, ADAMTS13, KLK11, SERPINB8, DTX3, IL10RB, RNASE10, FABP4, ICAM5, CFHR5, COL5A1, EDIL3, NCAN, IL10, BTN3A2, NPC2, ADIPOQ, TIGIT, REG1B, PRAP1, REG3A, CDH3, MYL11, OGN, HAVCR1, MB, NPL, CLEC1A, RNF149, UMOD, CPXM2, CLEC6A, MANSC1, TFF1, MSLN, IGSF8, CCL22, CLSTN2, PDCD1, CCL14, BAMBI, SERPINA1, SDC1, IGF1R, ADGRD1, COL15A1, CXADR, COL4A1, LGALS4, LY6D, DLL1, IGFBPL1, RSPO3, TGFBR2, DNER, CD300E, OSMR, TNFRSF8, LAYN, CHGB, INHBB, CD300A, MMP12, SCGN, REG4, PRSS8, RELT, LILRB4, KLRB1, VCAM1, TFPI2, HSPG2, B2M, CD93, LAMP3, EPHB6, SORCS2, LCN15, ITGA11, THY1, BMP10, SSC4D, PILRA, IL12RB1, SMOC1, CEACAM5, CD59, LAMA4, MRC1, JAM2, CD46, CALCB, PTK7, HGF, SDC4, RARRES2, MYBPC1, PIK3IP1, AMBP, ASGR1, FAM3C, CCN5, BCAM, IL1R1, CD27, IL6ST, CALB1, RAB6A, B4GALT1, CLEC3B, PCDHB15, HRC, DPP4, ITGBL1, IL17C, PALM2AKAP2, IGFBP1, SCG2, MMP10, CLMP, LAIR1, TNFRSF11B, IL6, OMG, MLN, REG1A, MAD1L1, FAP, PSAP, EPO, ITGAV, FGF5, LGALS1, B3GNT7, INSL5, EPHB4, TNNI3, FSTL1, SCN4B, TIMP1, POF1B, CEACAM8, RET, SRPX, CAPG, STC1, FGFR2, PAM, HSPB6, CXCL9, LCN2, NRCAM, EGFR, AGRP, GALNT5, SEMA3F, NOS1, TGOLN2, RBP7, LILRA5, DCTPP1, NCR1, NEFL, GGT5, QSOX1, HIP1R, POLR2F, CD38, MUC13, SMPD1, NELL1, YAP1, FLRT2, PILRB, ACTN2, SPINT2, GPKOW, VEGFA, ADGRG1, EFNA1, PENK, EFEMP1, TNFRSF19, CDNF, TNFRSF1A, CCN3, TNC, PLA2G2A, CLIC5, LMOD1, SERPINA11, CCL7, S100G, PTN, SIRPB1, CXCL16, GCNT1, CYTL1, TNFRSF12A, CHI3L1, VSIG2, ICAM1, SPON1, RNASE4, GAST, WFDC2, TNFRSF13B, IFNGR1, SFTPD, HS3ST3B1, PLAUR, TREM2, CLEC14A, IGFBP4, OSCAR, TFRC, IGFBP3, COL18A1, SMOC2, ASGR2, IGFBP6, ANGPTL4, IL12B, NPDC1, INSL4, CLEC7A, CRELD1, ADA2, BRK1, TNFRSF6B, MMP3, NOS3, FAM3B, PPP1R14D, CTSZ, IL15RA, GM2A, GRPEL1, IL1RN, NECTIN4, F10, RBFOX3, NOTCH3, CDH1, TNXB, CSPG4, HNMT, SYT1, ACE2, ENPP2, CD72, COL3A1, PHOSPHO1, SIGLEC1, COL6A3, PDGFRA, IFI30, CDCP1, ST6GAL1, LRIG3, CCL3, LEO1, FBLN2, FABP2, CD300LG, HSPA2, IFNL1, ADGRG2, CXCL17, GIPC2, RBP2, CTSL, TFF3, FGL1, AGR2, EPHA2, EFHD1, SCARF2, GPR37, CA12, BTN2A1, TNFRSF14, TNFRSF17, SHISA5, NECTIN2, CD74, AREG, SEPTIN8, CILP, CD14, CD274, PI3, GUCA2A, SFTPA2, CHRDL1, HEPH, CST3, ELN, BSG, NFASC, CTSV, VWC2, MMP7, ESM1, EDA2R, NBL1, CRHBP, CD207, NCS1, CTHRC1, MYBPC2, PTPRN2, IL15, EGFL7, CCL23, SLAMF8, BMPER, FGF23, CHCHD6, AGRN, GHR, CEACAM6, TFF2, ADAM9, OCLN, CNTN1, PROS1, CALCA, GRN, CD83, PHLDB1, DKK4, FAM3D, LMNB2, PALM, ITGA5, CRIM1, MEP1B, CD5, ATRAID, IL22, HAVCR2, TNFRSF21, COL24A1, VWA1, SCARA5, SEMA3G, LRIG1, CD7, CLEC4D, SBSN, DCBLD2, CFD, NPPB, TINAGL1, FGFBP2, ORM1, ADAM12, PTGDS, TNFRSF10A, ENPP5, CD80, MSTN, CD300C, TNFRSF11A, CHGA, FGFBP1, TAFA5, CCL15, FSTL3, DDAH1, CCL25, ACTA2, CSTB, MSR1, REN, ACVRL1, CKAP4, AOC3, PRSS2, SCRG1, CHCHD10, RNASE1, FABP3, DPY30, CXCL10, FABP1, CCL21, WFDC12, ULBP2, MDK, GDF15, ESAM, DTNB, DSC2, VEGFD, HPGDS, SPON2, MATN2, IL18BP, SPINK1, NT5C1A, TGFB1, CNTN5, CD99L2, SLITRK6, IL33R, LGALS9, ANGPT2, SFRP1, SIGLEC8, NUCB2, CA6, PYY, ITIH3, IL19, RNASET2, PLXNB2, KRT19, XG, IGFBP2, LDLR, CD300LF, CCN4, TGFA, SIGLEC10, CCDC80, HLA-E, CD276, LRP11, KIF1C, TCOF1, RSPO1, GSN, SCARB2, RNASE6, COLEC12, RBP5, ADM, CSF1, KLK4, SNCG, TNF, IMMT, EDN1, PDIA3, CD79B, SEL1L, BST2, PSG1, IL4R, TIMP4, CDH6
